Paper: PMC3638018
Source: Rummagene, which extracts columns of genes from supplementary tables. Genes are given as human symbols even where the study used another organism, and not in the table's order.

Column: v1.xml-Table_1-Unnamed_0
Genes (31): BMP1, CXCL12, DCN, DKK3, FN1, HGF, IGF2, IGFBP2, IGFBP3, IGFBP4, IGFBP5, IGFBP6, LAMA2, LAMA4, LAMA5, LAMB1, LAMB2, LAMC1, LTBP1, LTBP2, LTBP4, MMP1, MMP19, MMP2, SERPINE1, SERPINF1, THBS2, TIMP1, TIMP2, TYRP1, VWA1
